Paper: PMC11552358
Gene lists read by software from the paper's tables and supplementary files (Rummagene). Names were converted to human gene symbols, whatever the organism studied; row order is not kept.

Column: 13045_2024_1627_MOESM2_ESM.docx-9-Cycles
Genes (9): POLR3H, C2, SUPT20H, C5, TBL1XR1, CD82, C3, C4A, C9
